Paper: PMC10790089
Source: Rummagene, which extracts columns of genes from supplementary tables. Genes are given as human symbols even where the study used another organism, and not in the table's order.

Column: main.nxml-Table_2-Gene_name
Genes (12): ARL15, NRP1, LDHB, COLEC10, NIPAL4, ANGPT2, EOGT, CD93, SH3TC1, ZFAND2A, LPAR4, PLXND1

Column: mmc1.xlsx-Sheet1-Table_S1_Gene_primer_sequence_information
Genes (9): FOXM1, GAPDH, IGF1, COL6A6, COL2A1, MYLK3, MYLK4, MYH10, PRKAG3

Column: mmc3.xlsx-T4_vs_T2-Unnamed_14
Genes (1316): CNOT12, CTTN, BCL2L1, MYOC, MTERF4, SLC31A2, PLS3, CIBAR1, DIAPH3, MIMS1, SPATS2L, FAM91A1, NSMCE2, PROB1, KCTD9, CRISPLD1, ZCCHC4, PIK3IP1, IK, TBC1D5, CDIP1, KIAA1671, PRKAG1, LRRK1, ERLEC1, NCAPD2, MGARP, RSU1, UCKL1, AASS, PPIE, STOML3, NR4A2, B4GALT2, WDR73, NTMT2, PTMA, TFRC, PLA2G4F, ELK4, NMRK2, PIMREG, ATXN1L, IMPDH2, MYOZ2, SIRT1, ZNF513, OBSL1, NIPAL4, ATP5PF, STK39, RLF, RRP9, KIF27, CENPH, AP1S3, RBM41, LOX, CLMN, PLPP7, GSR, IDH3B, SOAT1, POLE, ACSBG2, PTPRG, CBX4, UGGT1, MTHFD2L, TMEM100, STMN1, POLR2F, JOSD1, ASB1, RCC1L, ADPRH, DNAJB2, HAUS3, CSF1, PRPS1, GPR75, KIF11, PLEKHF2, UTP3, CHTOP, RACGAP1, HMMR, PNPLA6, MRTFB, SH2B3, TFDP2, MSN, COPB1, RPUSD1, ACAD10, ADAMTS6, SLC71A2, SACS, KIF14, FN3K, ERCC6L, GDAP1L1, FANCD2, LAMA4, FAM43A, LMO1, BSPRY, FKBP9, NUSAP1, BCAR1, JSRP1, ABCG1, CROT, ADM, CTSB, ACADL, RGS5, DEPDC1, VRK1, ODF2, CDC45, SGCG, LAMA5, SH3TC1, TXNDC12, EXOC8, TMTC3, MND1, PARPBP, PDP1, MFSD2A, LAMB1, MYCN, CCDC13, KERA, RAPH1, MCM4, DCK, SNRPC, ARFIP1, CENPU, IFT88, TGFB3, SLC35D4, GLS, EAF2, UTP11, SGTA, PSAT1, PIGO, CHST15, SCAMP5, ARHGEF37, HGS, RBBP8, PEAK1, PMP22, RRM2, TACC1, GREM1, NPAT, LRIG3, TSTD3P, TIMM22, RNF123, RNF144A, UHRF1, NAP1L1, SMC5, M6PR, TRABD2B, HMGXB3, ABRAXAS1, SLC49A3, SNX21, PLXND1, RRM1, CRIPT, PPARA, TAP2, MAP1A, ZFYVE1, MFSD1, LINGO1, FOXM1, TEAD1, ADGRL3, HOMER3, CENPI, ARAP3, MAPK15, MKNK1, TBC1D10A, SLC27A1, PCTP, WDR55, JADE1, PCNT, SNAI2, ASB5, KCNQ5, PAPLN, OXT, EML6, CENPP, EDA, CKAP5, SAE1, CYSLTR2, NDUFS6, ORC4, ZNF518B, PCNA, TTI2, KIF4A, SCLY, FAM117A, NFKB2, ELP4, CENPK, NUAK1, MLST8, CIT, CBX3, RFTN2, BSG, ASB4, CLP1, RPS6KA1, STX8, NCAM1, KLHL18, PGAP2, COL20A1, KLHDC8B, MIEF2, KCNK10, ABLIM1, RBM15, ATP11C, CEP78, DGCR2, ZGRF1, MRPL41, MCM3, KCNRG, FGFR1, BRD9, KLF10, TTK, PHOSPHO1, SIGMAR1, NT5C1A, AAMDC, AGRN, ZBTB8B, HACL2, PDCD7, ACSS2, CDCA8, HMOX2, MMADHC, AKT1, ETV4, ACTA2, HELLS, NDE1, DBF4, SH2D1A, ATP5PO, CAD, WDR6, HEXIM1, NME5, HAT1, GOLPH3L, STIL, ZC3H7B, SLC25A34, ACTN1, TRIM13, B3GALT1, NDUFB8, PRKAG3, DNAJC6, CENATAC, ROBO4, TMED6, JAM3, SLC61A1, WBP2NL, CASC3, NOP56, PTPN21, ATRX, SLC48A1, EBAG9, COQ3, CDH5, ITGB3BP, DHODH, DDX17, ANTKMT, MYBPC1, ABHD17A, SDK1, ARHGAP19, FBXL22, ACYP2, BCAT1, TYMS, USP8, ADK, DQX1, PHKA1, IGSF10, USP31, MINAR1, BACE1, POLDIP2, PAK3, BSN, STK3, THBS4, ITGA4, TANGO6, OFD1, CCDC62, RWDD4, SFRP1, MCM10, BCHE, SMPD2, ARV1, ATP2B4, ACO2, WNT5B, DLL4, IFFO2, FBN2, KCTD16, LUM, FAM168A, TSSK2, NRP1, PCSK7, DLG1, CCND1, SLC25A44, GABRP, RPS3A, TBC1D13, SLC25A19, CLGN, RANBP1, SEMA4B, POLRMT, EEF1A2, CCDC124, ZDHHC20, HSPB2, S1PR1, TBC1D16, E2F8, SNN, GEMIN8, DNAJA4, JDP2, CCNT1, MAP3K19, FSTL3, MAN2B2, FBLN5, PPM1H, SLC41A1, NUF2, ART5, AGPAT4, MTF2, VPS33B, CFAP74, ARL2BP, MTUS1, HDHD3, CDH11, DUSP1, NR2C2AP, TARS1, SGO1, BRI3, FOXN3, TJAP1, KIF15, ARHGAP35, CHN1, CDC20, KIF2C, RAI1, MYO1B, SAMD4A, PLPP6, NIM1K, EPM2A, RUMY1, KCNJ12, SEC63, MTF1, PARVA, MTCL1, BRD7, SUPT5H, ITPKB, FLNB, SDHAF2, LMNB2, UGDH, MASTL, DHFR, GTF3C2, RNF145, FGF16, TGM2, TMEM52, G0S2, SMC4, CCDC102B, PIF1, HMGB3, HIBADH, DSCC1, PRR11, EPC2, ACVR1B, NOB1, CDK5RAP2, FANCA, IL15RA, COL10A1, PCMTD2, LRGUK, DDX23, FBXO34, MYO1A, MTX2, IQCC, TERF2, HMGA2, CFDP1, CCDC117, LRRTM4, NDUFA1, SPOCK3, INSIG1, GEMIN4, ALG5, PPCDC, STC2, SMC2, KTN1, ZBTB44, TPD52L1, RASL10B, WT1, TMA16, GALT, MCM6, MCM5, PLK4, CCNB2, RHOA, PECAM1, ZNF609, CLSPN, PDPR, AFAP1, PLA2R1, UCHL3, ARRDC1, RBMX2, MPP4, RAB28, CHD4, CS, SSR1, IL21R, CSE1L, CYTH1, MICU2, WDTC1, COL4A6, TNK2, ZFAND2A, ATP5MK, GULP1, MAPT, CBFA2T2, APEH, POMGNT2, SAMD11, KLHDC10, NCAPH, SASS6, BARD1, MRPS2, BECN1, FYCO1, APOLD1, EIF4B, CCDC141, ZGPAT, BRPF1, RCN2, TXN2, CTH, NUDT16L1, BDKRB2, TUSC2, SNUPN, CHEK2, NCOA1, CDC42EP2, MIS18BP1, CENPN, SHLD2, SEPTIN10, ASAP2, PIK3R6, KIF20B, BRPF3, ZBTB17, EIF3M, UBE2N, NID2, NDUFC2, SYTL2, MSRB1, CAMK1D, CDC7, RPL3L, OSBPL2, CCDC112, PIN4, PHLDB1, MORF4L1, NELL2, ACSL6, S100A1, KBTBD13, VCAN, HSD17B7, KPNA2, CNOT9, CPSF2, ADAMTS19, TPRKB, ATP5MC1, LAMTOR5, RPS24, HYCC1, PLD6, PTTG1, AR, GK, CREB3, RSL24D1, PBRM1, TMEM132E, PPM1E, TMEM9, CCN4, PRDM4, TCTN3, MON1A, CUEDC1, PTPRU, TFDP1, FAM76A, AKAP8, AHCYL2, CD93, TRAIP, ZFP36L1, MAPK1, SMIM12, ATP2A3, ZNF385B, WFS1, KYAT1, TK1, METTL13, OCIAD1, HNRNPA2B1, RPL5, ZNF521, PDXK, HRAS, SESTD1, FBXW5, QPCT, CCNB3, HACD1, NUP210L, IVNS1ABP, KLHL21, DLK2, FOXJ2, FAHD1, UACA, SEMA6B, RPL13, CXCL14, PI4KB, MRPL16, DCBLD2, PPP3CC, NDUFAF2, PANK3, MKI67, FBXO21, SSR2, CEP135, DAZAP2, LETMD1, CDC42EP3, FKBP1A, TPPP, HSCB, LRRC40, PITHD1, MYO1C, MAVS, PLOD1, TGFBI, CKAP2, PALD1, HINFP, CSGALNACT1, STEAP2, ADAMTS8, PAG1, PDE1C, FBN3, GAS6, MYH9, RPL37, FAM107B, INCENP, ABCB9, INTS13, TESC, SFRP4, NDUFV3, TAF13, CDCA7L, CGNL1, ACADSB, BUB1, TOM1, LMNB1, SRPK2, SLC25A33, ZNF319, MAP7D2, DNA2, ARIH2, SLC35G1, STUB1, AFAP1L1, NLGN4X, PERM1, IL12RB2, MYOT, BCAS3, NEURL1B, ABCG5, NRGN, MRPS11, RGS22, MROH1, JUN, TPP1, E2F7, BDH1, SKA3, RFC2, S1PR3, TRIM15, METTL21C, TBX18, YWHAQ, RAD54L2, PFKL, KIF18A, PPP2R5A, CENPL, SPAG5, SENP6, BLTP3A, ACTB, SEPTIN7, CMPK1, MCUR1, NPLOC4, BTG2, MFAP2, LCAT, HSPA2, USP16, TTC31, RERE, DDX41, TMC6, KIF20A, CACNA2D1, PLCD3, RPN2, SEC24D, ORC1, ATOSA, TNFRSF25, PIP5K1A, TTL, RNASEH2B, CEP295, PLXNB2, TIAM2, ST3GAL2, BRCA1, VAPB, KIF18B, GGACT, NRK, AP1AR, TOP2A, MYLK2, TRIM46, ABHD14A, BET1, SET, ATP6V0E1, PLK1, ARHGAP8, IFT46, DCTN1, OARD1, OPN3, USP48, DPP9, GAS7, NF1, TMEM106C, FANCL, TNFAIP2, FDFT1, CDC42EP1, ENTREP1, PDK4, ICA1, PKP4, PTMS, HMGN2, ARHGAP10, ECT2, CENPC, PPP1R3C, PLXNA4, ASPM, POC1B, UBP1, RPS29, SSTR4, TMEM135, RBMS3, ABCA3, PITPNC1, GOLM2, MYOZ3, SOX7, ACY1, TASOR2, FANCC, MT-ND6, SCARF1, UBE2R2, RFC3, PHPT1, KANK3, ULK4, CCDC86, TGFB2, HAPLN3, SIPA1L1, AURKA, MAT1A, ARL8B, SNX7, PAICS, GRAP2, PRDX4, UBE2T, TAL1, OSBP2, NELL1, PGLS, PTGES, ZSWIM8, PIGC, IGF2BP3, CENPF, KCNH6, KNL1, CTNNA1, AEN, ATAD5, TMPRSS15, FBXO31, PBK, FNDC4, ARAP1, MAT2A, COMT, OSBPL10, DSTN, ACTC1, CNOT6, SMPX, NBEAL2, FATE1, JOSD2, HCN3, PCYOX1, TMEM150A, SEC61A1, UBFD1, CTDSPL2, SPDL1, PMFBP1, GPD2, ABCD2, G2E3, SFXN1, SKA1, TFEB, PTP4A3, NCAPG2, CAPN15, DEPDC1B, HOXC11, SUDS3, CIP2A, SPC25, SAP18, AS3MT, COL2A1, SLC29A4, DUS2, TEX264, ADD1, RWDD1, MYBL1, SLC60A2, ATP5MF, LARP1, MST1R, PMPCB, CCNF, LYAR, ERI2, FDX1, ECI2, SEC61G, MMP16, NOL10, ATP1B4, KLF15, MAP4K4, BPGM, GASK1B, FOXO4, FRAS1, UTP14A, ITGB6, NDUFV1, CXCL12, PSMD4, SUV39H2, RFFL, GID4, KNSTRN, MYO15A, FZD8, AUP1, THOC7, SIRT5, PRCC, CPNE2, HIF1AN, COL6A3, GHITM, BCAS1, NEIL3, MSI1, TRAF2, RET, SLC10A7, ZC2HC1A, PDK1, SLC6A6, DEPTOR, HLF, TPX2, BLCAP, SORCS2, PROS1, MYO16, CDS2, TNPO3, NHERF2, ATG9A, NCAPD3, B2M, BMP4, SNRPG, RRM2B, FER, SENP2, ANGPT2, TRIM65, CD40, NDC80, TPPP3, DYNC1I2, BMAL1, BST1, QRICH1, PLBD2, COL6A6, ROMO1, ASNS, TRIQK, FAM3C, TBC1D20, ABCF3, SPATA20, TRAM1, KCNS3, RELL1, DHDDS, TMEM171, DTL, ADAMTS12, CARNS1, ORC3, PTRH2, CDC42BPB, PDE3B, HFM1, PHYH, MIER1, XPO4, UBE2O, BBOX1, RPS25, FBXW8, HMGB2, ADNP2, ECHS1, SETD4, SPCS3, PIEZO2, UBAP1L, CREG1, AK1, ESRRG, PFKFB3, DERL1, PALMD, DHX38, RGMA, DCLK1, DNAAF4, KCNAB1, CRTAP, OAT, RALGPS2, ACAT2, SNX6, MMS19, SLX9, PLCE1, TXNDC17, NEK3, EOGT, KLHL33, UBXN6, CDCA7, PXDN, KCTD15, DVL3, ASXL3, RALGAPA1, MUL1, MAN2A2, ZNF710, RHPN1, LRRC75A, GSN, EHHADH, GATM, SLIT3, AK2, SLMAP, HNRNPH3, PIGY, SPTAN1, FNBP4, AARS2, SPRY1, CP, NOL7, RNGTT, HECA, CIRBP, PDGFRL, CNPPD1, SLC25A29, NUP107, BCL2, DBT, TACC3, USP32, RGS7BP, P4HB, PRKCQ, ZC4H2, CDO1, RTKN2, CDK9, PDK3, FUNDC1, ERH, SNX33, COL4A5, RASD2, NFKBIE, TGFBR1, SYNPO, COBLL1, PREX2, VASH2, LCK, HIPK2, ZFP91, IRF8, LPAR4, RAP1A, RPL27, POGLUT2, MRM2, GMEB2, COMMD2, MYH10, ACR, LDHB, ARHGEF39, STXBP6, SSR3, COLEC10, GPD1, ZDHHC18, TNFRSF10B, STT3B, ATAD2, SIN3B, PPT1, SPATA7, RALB, GPX3, KANSL1, ALDH1A1, HS6ST1, RCN1, DLGAP5, GPATCH3, NTN4, ZRSR2, RPL37A, ACTL6A, DOCK1, E2F3, NOX4, PPP1R12B, GXYLT2, RB1, EIF3G, KREMEN1, PINK1, ZNF423, WBP1L, PLEKHM2, UVRAG, SYNGR2, COIL, FURIN, MKRN1, SLC25A10, KNTC1, CNN3, DDO, PRLR, LTV1, SOCS7, PREPL, MAF1, DEK, RHOT2, CEP83, METTL15, EIF4G1, RNF215, RNF25, MYO5A, EXOSC1, LSM4, FSCN1, BRCC3, GPM6B, ZNF106, ALDOA, TGOLN2, TBC1D1, RBM4B, EXO1, ANKRD52, ARHGAP20, CYSTM1, GNPTAB, SCNN1A, PDE5A, ELOVL6, MTO1, CDCA2, TRIM35, SYT14, CLIC4, SUN2, PIWIL1, SCNN1B, MAPRE1, ZNF777, LMO7, CCNA2, GTF2H1, LACTBL1, ZNF335, COL21A1, PHKG1, SETD9, PER3, NXN, GHDC, SPRY3, GABRR1, OTOG, NCK2, TPM4, BCL7B, MELK, ST6GALNAC6, PTGDS, PDE8A, PCBD2, CDK1, RCAN3, ANK2, ADAM28, CPM, KIAA0753, NEK2, PCCA, TSLIG1, PFDN4, CYYR1, NINJ1, MAFG, RTEL1, CDCA3, WWP2, SCAMP3, SDHAF3, EIF2AK4, RCAN1, PLCD4, CNOT7, RAD51, VANGL1, FUNDC2, CENPE, CEP55, KLF2, TMCO4, ERN2, CALHM6, GPN2, BUB1B, APBA3, APOBEC2, PICALM, PRC1, KLHDC8A, COL15A1, MFGE8, ACSF2, ADORA1, ZRANB3, BTG1, CMTM3, ITGB1BP2, SMAP1, CHMP1A, PPA1, ALAD, VIPR2, MSS51, BORA, IPO13, DPF2, PBDC1, TYK2, TAX1BP1, MYLK4, ROBO1, ALKAL2, PIK3R2, NDUFS7, FNDC1, CSRP2, RPGRIP1L, LGALS3, RXRA, TXNIP, STARD7, SLC20A1, TIMP3, EDN1, WDHD1, RUNDC1, NAPRT, LAMB2, CRY2, STBD1, ABCC1, SHCBP1, XYLT2, ARL15, TP53RK, BRICD5, ST8SIA6, MIS12, IHO1, ALDOC, TNIP1, SLC25A28, SPCS1, TWF1, CGGBP1, MFAP1, PUS7, RBBP4, ASB2, SVIP, AGPAT3, ALKBH2, KMT2D, DIO2, ABCB6, CTSH, PPP2R5C, NDUFB10, RPL31, VPS26C, COL14A1, MGST3, OGN, GPRC5B, MAN2C1, IL17RD, ASPN, MRPS24, MAD2L1, FRMD3, ITGB3, HMGXB4, NCAPG, NRSN1, ENDOV, NOCT, LRRC17, CALCR, VPS13B, SLBP, DHCR24, RIMBP2, ANLN, AVPR1A, MIPEP, TSHZ3, FKBP7, SCAP, ANKRD6, ELOA, MINDY2, CD59, KIF23, MPHOSPH6, DHX30

Column: mmc3.xlsx-T8_vs_T2-Unnamed_14
Genes (1225): PPP1R3D, MYO1B, PDXK, USP46, MAN2A2, FOXN3, PCNA, ABCG5, PSMA7, DNAJB2, UCK1, SLC25A29, CCDC124, CSF1, DIP2A, CNOT12, MFAP1, SAE1, IL21R, C2CD2, B3GALT5, AUP1, FAM168A, GDPD5, CAD, SMG7, GUCY1A2, TSC1, USP31, PPARA, MYO1C, UBE2R2, RWDD1, PRKCQ, TPK1, FBXO42, ID2, GUSB, PHLDB2, ICA1, IMPG2, COL14A1, TSR1, ICE2, SNX6, TUFT1, KLHDC8B, SPART, PODN, NID2, ADRA2C, CCSAP, COL4A3, TWF2, MAT2A, ARHGEF7, SLC22A3, ADPRHL1, SNRPG, NOP2, CDK10, CCNI2, SIPA1L1, POM121, RASD2, FBXL15, MSI1, SLC40A1, IHO1, PAQR7, MYF6, FICD, SLC31A2, NTNG2, ABRAXAS2, SMC5, PIMREG, ZGPAT, IL10RB, CISH, SSR3, NFKB2, ECI2, GMEB2, BMP6, RWDD4, DTL, PLXND1, CSRP1, CENPP, S100A1, FREM2, PALD1, TJAP1, MAFK, ANTXRL, CHMP7, OSR2, NCAPD2, GCAT, SRPRB, SENP5, FER, RPL36, SYNPO, NR1H3, DENND6A, BRI3, CDK5RAP2, ARHGAP26, CDCP1, FNDC1, STON1, CSGALNACT1, HOXB8, TRIM65, SSTR4, ESM1, KLHL3, TAP2, LAMB1, GHDC, GPRIN3, MTHFD2L, PDS5A, DCBLD1, FAM76B, DLGAP5, NTN4, CCND1, MYO19, B3GAT1, MMRN2, EMP2, CENPN, UTS2R, MMP9, PDK1, LAMTOR5, GPR75, ABHD17C, CCDC102B, SACS, CNN3, UACA, EWSR1, PHLDB1, NRBP1, MKRN1, RBM15, CENATAC, TGM2, GNA13, ZNF521, RASSF6, PLOD1, SLMAP, MYL3, ABTB3, TNIP1, ABCB9, PRLR, HCN3, THSD4, DIAPH3, DOK7, PNPLA6, CRISPLD1, RRP15, RPTOR, ABRACL, RGL1, SPPL2A, PITPNC1, MCU, ZDHHC2, ZRANB3, CTTNBP2, ELL2, MINDY1, HEXIM1, CHST15, SMG5, GOLIM4, UTP14A, RPS23, CDIP1, RABGEF1, TMEM35A, KSR1, CHSY3, CACNB2, ZNF106, COL10A1, ADAMTS19, EMCN, RRP8, TGFB2, UBE2T, PPIE, PPP1R2, NR2C2AP, IGF1, GTF2I, PLEKHN1, TOP2A, KERA, ABI3BP, BRD1, SRD5A3, NUP210L, ATAD5, GLIS3, COBLL1, FASTKD5, NT5DC2, SNN, NIPAL4, PSMC3, ANKRD6, LMOD1, LRRFIP2, ANKRD1, PCDH1, LONRF3, TNFRSF9, BCL2, KLHL33, HHIP, ACSL6, LCAT, PEAK1, HYCC1, TSPAN18, TESC, PHACTR2, DDX27, BAG3, IRS4, TLL1, G2E3, PDK4, ZCCHC24, LRCH1, DAO, HPGD, ANOS1, ZGRF1, SNUPN, NELL1, TRIM55, PAXIP1, WDR6, PTGDS, SLC5A6, AGRN, SLC16A12, HIBADH, KDM6A, HMCN1, TPPP, PTPRG, HSD17B11, MITF, NCAPH, B3GALT1, EXT1, PPM1K, ADK, RRM1, STEAP1, STIL, REEP5, FOXM1, MYO15A, JOSD1, PIEZO2, FKBP7, SLC15A2, HOMER3, SYT17, CYSTM1, NOVA1, LRRC1, MGAT5B, HSPB2, AR, ZNF598, CRHR2, CORIN, TMOD1, MSS51, POLL, RARB, SLX9, DHDDS, SLC15A4, TIPARP, TNFRSF8, JAKMIP3, CADPS2, SEMA5A, JOSD2, RUBCN, EPC2, CHODL, SLC35E4, LTBP1, CERT1, FCHSD2, TXNDC17, RASGRP3, HIPK3, ZNF423, CALHM5, FASN, FIGNL1, COL4A1, CYSLTR2, LAMB4, CGNL1, ADAMTS17, RALB, NOB1, ZNF513, COL4A6, CFAP74, OSBPL8, MEGF6, SKA1, HIF1AN, BDKRB2, CASP10, SECISBP2L, TMEM98, SPDL1, PTMS, PCNX4, HERC2, PDE5A, WDR7, LDHB, ATP6V1H, PHOSPHO1, IL17D, RPL3L, ACADSB, TGFBR3, PELI2, OGN, TECRL, SOX18, RSPO3, RUNDC1, RGP1, GLS, PELI1, MMP17, SIGMAR1, FRAS1, NUDC, KLHL6, TCP11L2, GK, CRIPT, CENPU, PRSS35, THOC3, BCAR1, ZZEF1, SUV39H2, GJC1, ADRM1, ETF1, POMGNT1, NUBP2, SNX11, SLC25A33, GULP1, GRAMD4, HSPB8, STK3, NFKBIE, PTPRM, TRHDE, STK11IP, KIAA1191, FAM184B, MAPT, RGCC, SERINC1, SERTAD4, SH3BP1, PTP4A3, NANS, G3BP1, SLC25A48, FTSJ3, CALU, WWC3, ALKBH3, CSNK2A1, GPATCH3, SSBP2, IGFBP4, JAZF1, ADIPOR1, CCND2, TNFRSF21, TRIM37, ACVR2A, COL4A2, LMNB2, MCM5, ASB1, PCDH12, YPEL2, TMPRSS7, HDAC2, SOD1, JSRP1, PDE1C, MLLT11, BRPF1, ST8SIA2, SMIM12, KCNG1, SENP2, IGHMBP2, TOM1, MIS18BP1, HMGB2, SLC4A1AP, TTF1, NKTR, FBXW5, PTN, CDC42EP3, COL28A1, MYH15, HACD1, ALDH1A1, OXT, INCENP, MIEF2, DDX54, PDGFRL, RECK, RPS25, AP4B1, ARHGAP35, CMTM7, SETD6, LHX6, SLC25A10, DCLK2, ADRA2B, COA8, MSH4, DPM1, COPS7B, PRR11, MATN2, SNX21, HSPA2, CLYBL, MYBPC1, SNRNP27, LGALS1, CDK6, ZBTB1, TRAF2, GUCY1B1, B2M, KCNT2, LPAR4, MFAP2, MXD4, RPS6KA1, CTDSPL2, RPL37A, BFAR, MYLK4, BCL7B, PPM1E, TRMT5, METTL14, TWF1, SORD, ZCCHC10, MYO6, FBF1, YWHAG, C1QTNF6, UBXN6, CDC45, SLC4A3, PPM1J, RMI1, KIAA2013, KCTD15, BICD1, RGS10, SQSTM1, TFCP2, HIPK2, BLCAP, NOL12, NUP98, SOCS4, ZFYVE27, WRNIP1, PTPN21, KLHL18, KNDC1, KIT, CAMK4, MMADHC, CRYBG3, GPR20, COG4, HSP90AA1, TBC1D10A, SLC25A34, SLC35F1, TRABD2B, DBNDD2, PDZD7, KLHL30, FAM162B, WDR55, RBM17, TPRA1, ATP6V0C, HOOK1, FLNB, ARFIP2, ANKS1B, ALKAL2, RRAD, PREX2, ARIH2, RRP9, RBMX2, CDC42BPB, EIF4G1, PARPBP, MYOZ2, KIF11, CDH5, PEX16, AVPR1A, MICU2, RPL37, ZNF335, EPB41L3, FOXP1, LPCAT3, DAZAP2, BAIAP2L2, ABRAXAS1, PECAM1, SMPD2, GOLM2, BSDC1, CD93, IGF2BP3, GRAP2, INTU, CXCR4, RNF123, KLHDC10, PSMD10, F2RL2, XBP1, NRGN, GID4, CACUL1, STOML3, SMC4, EFCC1, METTL21C, SNX17, KCTD16, MSX1, ARAP1, BCL9L, TAF2, VPS37C, TANGO6, CCDC71, FBN3, SERPINH1, KCNK3, PPL, AKAP11, SLC35F3, IFT88, SNCAIP, GJC2, WNK2, MIDEAS, GADD45G, WDR90, DIO2, CLMN, SYNJ2BP, PSMC1, CNOT7, CCNE1, NLN, BRICD5, ENPP3, GEMIN8, FBXO2, KLHL25, AGMAT, NR5A2, NFE2L1, ANGPTL7, GRK5, ATG4B, ADCY1, PDLIM3, TERF2, CAMTA1, RLIM, MFSD1, PLCXD2, MOCS3, GAS6, TJP1, ACVR1B, SETD7, RPS6KA2, BCAS1, SAP18, SSRP1, RCN2, GTF3C2, GDAP1L1, ATP13A2, SLITRK4, HMGXB3, COLQ, SHC4, TRIM54, MKNK1, AQP4, PPM1H, P3H2, STX8, TPM3, RSU1, MMP16, PCTP, TSPAN7, TNS1, SH3YL1, HINFP, PBX3, SESTD1, LRRC73, RRM2B, NEURL1B, ADCYAP1, ELMO1, RNF146, HLF, KLF10, LGR5, LRP6, PGAP6, FAM199X, TMEM62, SGCG, ARHGAP6, PDP1, KIF18B, CD151, TNFRSF6B, CCDC3, DNAJC16, ITM2C, CXCL14, CLIP1, ST8SIA6, RGS22, ALDH1A2, VEGFC, HEMGN, IGSF11, METTL13, NABP1, DLG1, ALPK2, SATB2, PI4K2A, HPS6, CDC7, WDR73, CENPC, SPHK1, MARVELD2, LSAMP, KMT2D, RPL27, ENO1, KLHL27, ITGB1, TRIQK, FILIP1L, RIMBP2, GLA, CEP78, BDH1, DACH2, PTRH2, ADAMTS12, SAMD4A, GJA5, COL4A5, ST3GAL2, MFSD8, VWDE, FN3K, GREM1, PSAT1, STEAP2, BGLAP, OLFML1, SFTPD, PER3, MST1R, CCDC85A, CLIC5, GBE1, COL15A1, DHODH, BACE1, FUNDC2, RCN1, CYYR1, UNK, BEAN1, OBSL1, CSTF2, BMAL1, PIWIL1, MAP4K3, NOP56, ABLIM1, NEK9, TRIM15, DHX38, SMAD1, PPRC1, ATG9A, COLEC10, ARFIP1, FLNC, ITIH4, SEPTIN7, TMC3, ACSBG2, CDC42EP4, IMPDH2, CDCA2, FBXL22, PSMD2, ATRX, HNRNPH3, MALL, MYLK3, ITPR3, EDIL3, SPATA13, FRRS1L, CLIC2, CHTOP, YARS1, TANC2, ELN, LRRC70, RAD21, CYTH1, FSTL5, ARHGEF37, ADAMTS7, YDJC, ZRSR2, NEU2, RASL10B, TGOLN2, SLC39A13, EDA2R, BLTP3A, EIF4B, SIX2, JMJD6, PLA2G15, TP53I11, NSFL1C, UBE2J2, PPM1G, CXCL12, MAP2, EIF3G, GGACT, CASC3, FBN2, KNTC1, THBS4, CALCRL, KEL, GATM, SNRPC, CD34, AARS2, DCN, CCAR2, KCMF1, FKBP1A, RCOR3, GPR146, ANO1, ACBD6, ADAMTS18, ECSCR, MRTFB, IGF2BP2, WBP2NL, NOTUM, CHRM2, TSHZ3, FURIN, ZFAND2A, CDADC1, TNNI1, UTP3, OPN3, ANPEP, XIRP1, TMEM171, KCNJ15, DNAJA4, CENPI, CHST14, DDX1, RET, UGT8, CD40, SREBF2, ZC3H18, ADAM19, RAPH1, NEK2, UBAP1, SERPIND1, BTBD6, GLT1D1, COL22A1, CLEC19A, RUNX1T1, PCSK7, SLC6A6, ZDHHC20, FRMD3, MAD2L1, NCAPG, CNOT4, ASXL3, KLHL24, DOCK7, TMEM170A, PROSER2, APBA3, USP36, TMEM26, SLC25A19, SKP1, LAMA4, STK11, NPLOC4, NUP153, DHRS3, PCCA, SYNGR2, DHCR24, CNOT6, NELL2, CPEB3, ABCE1, TMA16, KIF14, TNNI3K, MCCC1, TRAM1, UBP1, SLC61A1, NID1, DNAJC6, TTI2, IFRD1, MAP3K14, KPNA6, VCP, ATXN1L, SCEL, ANGPT2, RBM41, MTF1, HHAT, S1PR3, RNF150, TAF11, SMOC2, PPP2R5A, TMPRSS15, RNF152, STK25, DCLRE1C, HAO2, MMS19, WNT2B, NLGN4X, PPP1R15B, MYO1A, XYLT2, PI15, CPZ, COL1A2, EXOG, DPF2, SYNE3, PLEKHG1, RB1CC1, GYS2, IL4R, SEC24D, PLEKHM2, GPC3, CLCN3, UBFD1, GYG2, TMEM255B, SEPTIN8, RPL13, CREG1, CSRNP2, ADPRH, THSD7B, BARD1, TCF4, ZNF276, RXRA, DCSTAMP, PHF5A, RPAIN, PRPS1, MTTP, LEMD2, TNPO3, JAG2, CARM1, GTPBP8, TMEM150A, MAT1A, SLC30A10, DNAJA1, PREPL, SH3TC2, DNAJB6, TM4SF18, CHRND, PPP1R12B, CPEB1, OARD1, PCDH18, VWA1, PDAP1, NFYA, E2F4, LRIG3, EDNRA, ASAP2, MIMS1, SURF2, TFDP2, DGCR2, ERG, ABCF3, CRMP1, GLDN, PIGO, LRTM2, BAG5, EZH1, CORO2B, FBXW8, TRPC6, SCAMP3, ABAT, VAT1L, ZNF503, ARL15, RGS7BP, POLE3, DOCK1, NEK6, IRF8, ITGBL1, FYCO1, CRTAP, GABRD, CHMP4C, MIER1, CARD10, CTBP2, ZBTB8B, FAM124A, EPHA3, SH3TC1, TBC1D20, CHMP1A, ADAMTS3, TMEM9, GAA, ABCB5, IL12RB2, HACL2, EGFL6, MRPL1, LCORL, SPRY4, PLD6, CDK9, FAM78A, RFFL, SUN2, ODC1, IP6K1, MRM2, DDX41, CDH12, SPARC, TMEM100, SHLD2, ALDOB, SMG6, MAN2C1, NQO1, CBX1, CCNJL, PAG1, FANCL, NMRK1, LSM14A, SCG3, PDE11A, SYNPO2, ATF7IP2, POLR2F, GNB1L, AMD1, FNDC4, FBLN5, IRF5, LRRC40, PHF19, ZPR1, LSS, MYL10, SUPT5H, CSTB, MPZL1, ASPN, LDB2, RNFT2, TXLNA, EIF4H, IL15, CPEB4, MMD, ATOSB, UGCG, NDUFV3, ICE1, CAMK1G, SLC6A15, HOXD8, RPL31, SPHKAP, ATP6V1E1, KIF15, TM6SF1, SULT6B1, COL2A1, PROS1, SLC38A7, UNC45A, COL25A1, RFC2, SPECC1L, TBC1D16, NOS2, PSMD13, PPT1, LRRC3B, CNOT9, TXN2, BRCC3, PCYOX1, ANGPT4, ACSF2, SNX7, CCDC18, CALM1, CCDC141, COL11A1, MYOZ3, SOX13, METTL6, PPP1R27, MINDY2, LARP4, MAFG, NRP2, MACO1, CIRBP, RHAG, ARHGAP42, KNL1, NRP1, PRRG1, MTCL1, HMGN2, UBN1, TFRC, CCDC86, AGPAT3, ZBTB17, PPCDC, ATP6V1C1, GABRA4, BDKRB1, EOGT, PHF3, ZNF777, WSCD1, SHROOM2, HMGB3, PLK4, SNX13, ISY1, SERPINF1, SH3RF3, TGIF1, GASK1B, VIPAS39, PACRGL, PRADC1, LUM, AFAP1, TP53RK, PXDN, SLC52A3, PARD6B, SLC16A7, CUEDC1, UBXN2A, MCPH1, FBXO31, HSCB, CBLL1, RNF25, HERC4, DPP9, ACR, IMPA1, NUDT16L1, TMC7, NDEL1, TXNDC12, LANCL1, HNMT, NUFIP2, BCL2L13, TOR3A, KCTD4, NEGR1, URM1, NDP, HDHD3, PPP2R5C, DUSP8, PDE4B, KCNA2, RHOT2, SETBP1, DHX57, M6PR, OTOG, CYTL1, LIMK2, ZFHX3, IFT80, MTUS1, MUL1, PTPA, VAPB, LZTS1, CRTC1, TET1, VILL, RAD54L2, PRKCZ, HGS, ADCY2, ATOSA, ABCA3, PIM3, SH2D1A, ENO2, SDR39U1

Column: mmc3.xlsx-T8_vs_T4-Unnamed_14
Genes (167): EMILIN3, APOLD1, TMEM98, IGFBP4, DUSP1, ANTXRL, ADRA2C, PRKCZ, SPART, CRMP1, ANGPTL7, CALCRL, HAT1, ADAMTS7, ARL15, LDHB, ADAMTS1, TRHDE, MYOT, TTLL9, SDK1, CACNA1H, SLC4A3, PAPLN, PCDH12, ESM1, TEKT3, SCG3, PLEKHN1, HSD11B2, PRG4, SLC41A1, MINAR1, CILP, SOCS4, NIM1K, RAMP1, THNSL2, ATP6V1H, CD93, ABI3BP, CISH, HSPB1, VAMP1, CALHM5, PDLIM3, LARGE1, HOXA3, TGIF1, ANGPT2, RGCC, FAM184B, LSAMP, CADPS2, SH3BGRL2, COLEC10, NOX4, FOS, ADAM19, CXCR4, WNT5A, KLF2, CAMK1G, SEMA6A, SCNN1B, P3H2, SH3TC1, ATP1B1, TMEM140, UNC13C, AGO2, LTBP1, NDP, LGR5, FHIP1A, REEP5, ARPP21, RPS6, C1QTNF7, NRBP2, CSRNP1, NOS2, KCNT2, PTPRM, TSPAN18, ANOS1, NT5C3B, PHLDB2, TSPAN15, RERE, NIPAL4, DACH2, HOPX, PLK2, LPAR4, NR5A2, SERPIND1, SCNN1A, EMCN, EBF3, BEAN1, ATP2A3, RCAN1, SATB2, ERG, DNAJB6, TM4SF18, PROSER2, GPR21, FAT4, GAD2, TCTN3, TRMT5, ADCY1, KMT5A, WFS1, WARS1, PRRG1, SRFBP1, GJA1, FZD8, PLEKHG1, MEGF6, CACNB2, EGR1, SNCAIP, PHACTR2, SLC15A2, ENO2, AFAP1L1, KDM2B, NABP1, RASGRP3, MLLT11, ELK4, RFC5, KEL, JAK2, CEP120, ADAMTSL2, GPRIN3, NRP1, SPON2, THSD7B, ZMYND11, VWDE, GYG2, PODN, S1PR1, SLC30A10, IGF1, NME7, KCNK3, EOGT, GLIS3, PFKFB3, CHGB, RPL5, PRKRIP1, NAA15, ZFAND2A, CPZ, C1QTNF6, IGFBP5, KCNT1, PLXND1, SPRY4
